Paper: PMC6367716 (part 8 of 23)
Gene lists read by software from the paper's tables and supplementary files (Rummagene). Names were converted to human gene symbols, whatever the organism studied; row order is not kept.

Column: NIHMS1516330-supplement-7.xlsx-trunk_mel1-Unnamed_0
Caption: epidermal subpopulations between anatomic sites, utilizing differential gene expression analysis (Figure 5; Experimental Procedures; **Tables S5**)
Genes (364): ABCA5, ABCF2, ACSL3, ACTB, ACTG1, ADGRG1, AEBP1, AHDC1, AHNAK, AHNAK2, AK1, AKAP12, AKR1B10, ANLN, ANXA2, APCDD1, APOD, APOE, APP, APRT, ARL5B, ASNSD1, ATAD2, ATP1B1, B2M, BACE2, BCAN, BCL11B, BIRC5, BIRC6, BORCS6, BRD2, BRI3, BSG, C1orf198, CALD1, CALML5, CAVIN3, CCL18, CCN1, CCT2, CD44, CD59, CDC27, CDC40, CDT1, CEP63, CEP72, CFL1, CHL1, CHPF, CLDN4, CLU, CMAS, CNTRL, COL6A2, COMMD2, COPB1, CPNE1, CPQ, CRABP1, CREBBP, CSDE1, CSE1L, CST3, CSTA, CTNNBIP1, CTSA, CTSD, CTSF, CTSH, CTSZ, CYB561A3, CYGB, CYSTM1, DCT, DDX3Y, DHX32, DLK1, DNAI3, DNAJC9, DONSON, DPP7, DSG3, EBP, EMP3, EMX2, ENPP2, EPM2AIP1, EZR, FABP5, FABP7, FAU, FBXO21, FLAD1, FN1, FOS, FRYL, FTH1, FTL, FYRD1, GADD45A, GADD45B, GAS6, GAS7, GLRX3, GMPR, GPATCH2, GPM6B, GPNMB, GRB7, GRN, GSK3B, GSN, GTF2F1, GYPC, H1-1, H2AC6, H2AJ, H2AX, H3-3B, HACL2, HDAC5, HERC2, HERC6, HES4, HEXA, HLA-A, HLA-B, HLA-DPA1, HLA-E, HMG20B, HMMR, HSP90AA1, HSP90AB1, HSPA1A, HSPA2, ICA1, ID1, ID3, IER2, IER3, IFI44L, IFI6, IFITM1, IGF2, IGFBP7, IL20RB, IRF4, ISG15, ITGB1, ITGB1BP1, ITM2B, ITM2C, KAT7, KIF20B, KLC3, KLF9, KLHDC8B, KNOP1, KRT1, KRT13, LAMB4, LAMP1, LAPTM4A, LBH, LBR, LCORL, LGALS1, LGALS3, LGI3, LIG1, LMNA, LTN1, LY6D, LY6E, MAL, MAPKAPK5, MARK3, MCUB, MEF2C, MFGE8, MFSD12, MLEC, MMP17, MORC3, MORC4, MSH2, MT1X, MT2A, NDUFA3, NOB1, NOP14, NPC2, NPPC, NR4A2, NRP2, NSMCE2, NT5DC1, NUSAP1, OCA2, PABPC1, PARP14, PARP9, PAWR, PCSK1N, PCSK2, PDIA3, PEBP1, PES1, PGAP2, PIBF1, PKM, PLD3, PLEKHF2, PLOD3, PLP1, PLTP, PMP22, POLR1C, POLR2H, PPDPF, PPIA, PRELP, PRNP, PRSS23, PSAP, PSAT1, PSMC2, PTN, QTRT1, RAF1, RBM17, RERG, RIGI, RIN2, RNF135, RPL10A, RPL11, RPL13, RPL13A, RPL18, RPL18A, RPL19, RPL21, RPL23A, RPL26, RPL28, RPL29, RPL3, RPL31, RPL32, RPL34, RPL35, RPL35A, RPL36, RPL37, RPL37A, RPL38, RPL39, RPL41, RPL6, RPL7, RPL8, RPL9, RPLP0, RPLP1, RPS11, RPS14, RPS15, RPS16, RPS17, RPS18, RPS19, RPS2, RPS23, RPS24, RPS25, RPS26, RPS27, RPS27A, RPS28, RPS29, RPS3, RPS3A, RPS4Y1, RPS5, RPS6, RPS8, RPS9, RPSA, RUVBL1, S100A1, S100A2, S100A7, S100A8, S100A9, SACK1B, SACK1C, SAFB, SBSN, SDCBP, SELENOP, SELENOW, SERPINE2, SERTAD4, SF3B4, SH3BP2, SINHCAF, SKIL, SLC1A4, SLC25A26, SLC35E3, SMARCA1, SMPD1, SNRPG, SOD1, SPARC, SRFBP1, SRGAP3, SRPK1, ST6GALNAC2, STAMBP, STXBP6, SYNGR1, TAGLN2, TARDBP, TFCP2L1, TFRC, TGS1, TIMP2, TMEM183A, TMEM40, TOM1L1, TOMM70, TOP2B, TOR1AIP2, TPP1, TPPP3, TRADD, TRIM26, TROAP, TSC22D3, TSPO, TYR, TYRP1, UBE2C, UBN2, UPF2, UPF3B, UQCC5, USP7, VAMP5, VIM, VSNL1, WNT10A, XAF1, XRN1, ZBED6, ZBTB11, ZC3HAV1, ZCCHC10, ZFAND5, ZNF292

Column: NIHMS1516330-supplement-7.xlsx-foreskin_immune-Unnamed_0
Caption: epidermal subpopulations between anatomic sites, utilizing differential gene expression analysis (Figure 5; Experimental Procedures; **Tables S5**)
Genes (1745): A1BG, AASDH, AASDHPPT, ABCA12, ABHD14B, ABHD17A, ABI2, ACAA2, ACADM, ACAP2, ACAT1, ACBD5, ACER3, ACIN1, ACOT7, ACSL3, ACSL4, ACTA2, ACTG1, ACTN1, ACTN4, ACTR2, ACTR3, ADAM10, ADAM15, ADAMTS1, ADIRF, ADM, ADRB2, AFF1, AFTPH, AGGF1, AGO2, AHNAK, AIDA, AIF1, AIG1, AKAP17A, AKAP9, AKR1B1, ALAS1, ALCAM, ALDH2, ALDH9A1, ALDOA, ALDOC, ALOX5AP, AMZ2, ANAPC11, ANAPC15, ANAPC16, ANKIB1, ANKRD12, ANKRD22, ANKRD28, ANKRD36C, ANKRD37, ANKRD44, ANKRD50, ANXA2, ANXA5, ANXA6, AP1S1, AP3B1, APC, APEX1, APIP, APLP2, APOE, APOL6, APP, APPL1, APPL2, AR, ARCN1, ARFIP1, ARGLU1, ARHGAP18, ARHGAP5, ARHGDIA, ARHGDIB, ARHGEF12, ARIH1, ARL4A, ARL4C, ARL5A, ARL5B, ARL6IP1, ARL6IP4, ARMC1, ARPC1A, ARPC4, ARPC5, ARRDC3, ASAH1, ASAP1, ASCC3, ASS1, ATF1, ATF3, ATF4, ATF6, ATF7IP, ATG12, ATG16L2, ATL2, ATM, ATP10D, ATP2B4, ATP2C1, ATP5F1E, ATP5ME, ATP5MG, ATP5PD, ATP6AP2, ATP6V0A1, ATP6V0E2, ATP6V1B2, ATP6V1C1, ATRX, ATXN7L3B, AVPI1, AZIN1, B2M, B3GNT2, B3GNT5, BACH1, BAG6, BAIAP2, BARD1, BASP1, BAZ1A, BAZ2B, BBLN, BBX, BCAS2, BCL10, BCL11A, BCL11B, BCL2, BCL2A1, BCL2L11, BCL3, BCL7A, BCLAF1, BDP1, BEX3, BFAR, BHLHE41, BICD2, BIRC2, BIRC3, BLOC1S1, BLOC1S6, BLTP1, BRD2, BRD4, BROX, BSG, BST2, BTF3, BTF3L4, BTG1, BTG2, C12orf57, C12orf75, C19orf53, C1GALT1, C1QA, C1QB, C1QC, C1orf162, C1orf21, C1orf56, C5orf15, CACYBP, CALHM6, CALM2, CALM3, CALML3, CAMK2G, CANX, CAPN1, CAPNS1, CAPRIN1, CAPZA2, CARD19, CASP1, CASP8AP2, CAST, CAVIN1, CAVIN3, CCDC107, CCDC14, CCDC167, CCDC186, CCDC47, CCDC50, CCDC6, CCDC66, CCDC85B, CCDC88A, CCL17, CCL2, CCL20, CCL27, CCL28, CCL3, CCL3L3, CCL4, CCL4L2, CCM2, CCN1, CCND1, CCND3, CCNL1, CCSAP, CCT3, CCT5, CD14, CD164, CD1A, CD1B, CD1E, CD2, CD207, CD36, CD3D, CD44, CD46, CD52, CD58, CD74, CD82, CD83, CD86, CD9, CD99, CDC25B, CDC40, CDC42BPB, CDC42EP3, CDCA3, CDK1, CDKN1B, CDKN1C, CEBPA, CEBPB, CEBPD, CELF2, CENPK, CENPU, CEP170, CEP290, CEP350, CEP63, CERS6, CETN3, CFD, CFL1, CGAS, CGGBP1, CHCHD2, CHD1, CHD2, CHD7, CHD9, CHI3L1, CHLSN, CHML, CHMP1A, CHPT1, CHURC1, CIAO1, CIAO2A, CISD3, CLCA4, CLCN3, CLDN1, CLEC10A, CLEC2B, CLEC5A, CLEC7A, CLIC1, CLIC4, CLINT1, CLN8, CLPTM1, CLSTN1, CLTB, CLU, CMTM6, CMTR2, CNBD2, CNDP2, CNOT1, CNOT2, CNTRL, COASY, COBLL1, COMMD10, COMMD6, COMT, COPRS, COPS2, COPS9, CORO1A, COTL1, COX14, COX4I1, COX6A1, COX6B1, COX6C, COX7A2, COX7C, COX8A, COXFA4L2, CPA4, CRABP2, CREB5, CREM, CRIP1, CRIP2, CRYBG3, CSDE1, CSF2RA, CST3, CST6, CST7, CSTA, CSTB, CTDSPL2, CTNNA1, CTNND1, CTSA, CTSB, CTSC, CTSD, CTSL, CTSS, CTTNBP2NL, CUTA, CUX1, CWC22, CWF19L2, CXCL10, CXCL14, CXCL16, CXCL8, CXCR4, CYB5D2, CYB5R1, CYBA, CYBB, CYCS, CYFIP1, CYP20A1, CYRIB, CYSLTR1, CYSRT1, CYSTM1, DAAM1, DAB2, DAPP1, DAZAP2, DBI, DCAF11, DCK, DCN, DCP2, DCT, DCTN2, DDB2, DDIT4, DDX10, DDX17, DDX24, DDX39A, DDX3X, DDX3Y, DDX5, DDX60, DEGS1, DENND2B, DEPDC1, DEXI, DHX9, DIAPH2, DIAPH3, DICER1, DIPK2A, DLG1, DLGAP5, DLST, DMKN, DNAJA1, DNAJB1, DNAJB11, DNAJB2, DNAJB4, DNAJB6, DNAJC10, DNAJC3, DNAJC4, DNAJC8, DNASE1L3, DNM1L, DNMT1, DNPH1, DONSON, DPM3, DRAM2, DSC2, DSE, DSP, DST, DSTN, DUSP4, DUSP6, DUT, DYNC1H1, DYNC1I2, DYRK4, E2F4, ECHDC1, ECT2, EDF1, EDN1, EDN3, EEF1A1, EEF1D, EEF2, EEIG1, EFHD2, EFNA1, EGLN2, EGR2, EHF, EIF1AX, EIF1AY, EIF2AK2, EIF2S3, EIF3A, EIF3F, EIF3G, EIF3H, EIF3J, EIF3K, EIF3L, EIF4A2, EIF4EBP1, EIF5, EIF6, ELL2, ELOB, EMB, EMC6, EMC7, EMD, ENO1, ENPP2, EPAS1, EPB41, EPB41L2, EPCAM, EPOP, EPRS1, EPS15, EPS8, EPS8L2, EPSTI1, ERAP1, ERBB2, ERBIN, ERC1, ERICH1, ERLEC1, ESYT1, ETFRF1, ETNK1, ETS1, ETS2, ETV3, ETV5, EVA1C, EVI5, EXOC1, EXOC5, EXOC7, EXOSC8, EXT1, FABP5, FABP7, FAM107B, FAM111A, FAM120AOS, FAM133B, FAM13B, FAM204A, FARP1, FAU, FBXO11, FBXO32, FBXO5, FCER1A, FCER1G, FCGBP, FCGR2A, FCGR2B, FCGRT, FER, FGFBP1, FGL2, FIS1, FKBP11, FKBP4, FKBP8, FLG, FLNA, FMN1, FMO1, FN1, FNBP4, FNDC3A, FNIP2, FOS, FOSB, FRG1, FRMD4A, FTH1, FTL, FUOM, FXYD5, FYN, FYTTD1, G3BP1, GABARAPL1, GADD45A, GADD45B, GADD45G, GALNT3, GAMT, GAPDH, GART, GAS6, GATA3, GATB, GATM, GBP1, GBP2, GCA, GCFC2, GCHFR, GCNT2, GET3, GGA1, GGA2, GGCT, GGH, GIGYF2, GLIPR1, GLIPR2, GLO1, GLS, GLUL, GM2A, GMFG, GMPS, GNA15, GNAI3, GNAQ, GNB2, GNB4, GNG2, GNL2, GNPTAB, GOLGA3, GOLGA5, GPBP1, GPBP1L1, GPI, GPR183, GPSM3, GPX4, GRB2, GSKIP, GSTK1, GSTM3, GSTP1, GTF2A1, GTF2A2, GTF2I, GUK1, GYPC, GZMA, H1-0, H1-10, H1-3, H1-4, H2AC6, H2AX, H2BC15, H2BC21, H2BC5, H3-3A, H3-3B, HADHA, HAT1, HBEGF, HCST, HDIP1, HECA, HECTD1, HELZ, HERC1, HERC6, HERPUD1, HES1, HIBCH, HIF1A, HINT1, HIPK3, HLA-A, HLA-B, HLA-C, HLA-DMA, HLA-DMB, HLA-DPA1, HLA-DPB1, HLA-DQA1, HLA-DQA2, HLA-DQB1, HLA-DQB2, HLA-DRA, HLA-DRB1, HLA-DRB5, HLA-E, HLA-F, HMGB1, HMGB2, HMGN2, HMOX1, HMOX2, HNRNPA2B1, HNRNPA3, HNRNPC, HNRNPD, HNRNPDL, HNRNPF, HNRNPH2, HNRNPH3, HNRNPK, HNRNPM, HNRNPR, HNRNPU, HNRNPUL1, HOOK2, HP1BP3, HPGD, HSD17B4, HSDL2, HSP90AA1, HSP90AB1, HSP90B1, HSPA1A, HSPA4, HSPA5, HSPA6, HSPB1, HSPD1, HSPE1, HSPH1, IBTK, ICAM3, IDH1, IDS, IER3, IFFO2, IFI16, IFI27, IFI27L2, IFI30, IFI35, IFI44L, IFI6, IFIH1, IFIT1, IFIT2, IFIT3, IFITM1, IFITM3, IFNAR1, IFNGR1, IFNGR2, IFT25, IFT74, IGF2, IGFBP4, IGFBP5, IGFBP7, IGSF6, IL13RA1, IL17RC, IL17RE, IL1B, IL2RG, IL32, IL6ST, IL7R, IMMT, INPP4B, INPP5K, IPO7, IQGAP1, IRAK4, IRF1, IRF2BP2, IRF4, IRF7, IRS2, ISCU, ISG20, ITGB1, ITGB1BP1, ITM2A, ITM2B, ITM2C, ITPA, ITPR2, ITPRID2, ITPRIP, ITPRIPL2, ITSN2, JAK1, JARID2, JMJD1C, JMY, JUN, JUND, KANSL1, KAT6A, KCNK6, KCTD20, KCTD9, KDELR2, KDM1A, KDM6B, KDSR, KIF11, KIF16B, KIF21A, KIF3A, KITLG, KLF3, KLF4, KLHL24, KLHL28, KLK11, KLRB1, KMT2C, KMT2E, KNOP1, KPLCE, KPNA1, KPNA4, KPNB1, KRAS, KRT1, KRT13, KRT14, KRT15, KRT16, KRT17, KRT19, KRT2, KRT5, KRT6B, KTN1, KYNU, LAMB4, LAMP2, LAMTOR5, LAP3, LAPTM4A, LARS1, LASP1, LBR, LCMT1, LCP1, LDHA, LEPROT, LGALS1, LGALS3, LGALS3BP, LGALS7, LGALS7B, LGMN, LIG1, LIMS1, LITAF, LMNA, LMO7, LNPEP, LPAR6, LPCAT2, LPGAT1, LPP, LRPPRC, LRRC8A, LSM7, LTB, LTB4R2, LTN1, LUC7L, LUZP1, LY86, LYPLA1, LYPLA2, LYRM2, LYSMD2, LYST, LYZ, MAF, MAFB, MAP3K1, MAP3K13, MAP3K8, MAP4K5, MAP7, MAPKAP1, MAPRE1, MARCHF1, MARCHF5, MARCHF7, MARCKS, MATN2, MAX, MAZ, MBNL1, MBOAT2, MBTD1, MBTPS1, MCL1, MEA1, MED10, MED11, MED19, MEF2A, MEF2C, MESD, MEST, METTL8, METTL9, MFAP1, MFHAS1, MFSD1, MGP, MGST1, MGST3, MIA3, MIB2, MIF, MKLN1, MLANA, MLEC, MLF2, MMP12, MNDA, MOB1A, MOB3B, MOB4, MORC3, MORF4L1, MRE11, MRPL14, MRPL17, MRPL23, MRPL42, MRPL43, MRPL51, MRPS12, MRPS18A, MRPS5, MRPS6, MS4A6A, MSC, MSH6, MSL3, MSN, MT-ATP6, MT-CO1, MT-CO2, MT-ND1, MT-ND2, MT-ND4, MT-ND6, MT1F, MT1X, MT2A, MTAP, MTPN, MTREX, MTSS1, MTUS1, MVP, MX1, MX2, MXI1, MYLIP, MYO5A, MYOF, MYSM1, MZT2B, N4BP2, N4BP2L1, N4BP2L2, NAA25, NAB2, NACA, NAGK, NAMPT, NANS, NAP1L1, NAPA, NARS1, NASP, NBAS, NBEAL1, NBL1, NBN, NBPF14, NBPF19, NCAPG, NCKAP5, NCOA3, NCOA4, NCOR2, NDFIP1, NDFIP2, NDRG1, NDUFA1, NDUFA13, NDUFA6, NDUFB2, NDUFB3, NDUFB4, NDUFB7, NDUFS1, NDUFS5, NECTIN1, NEDD9, NENF, NF1, NFAT5, NFATC2IP, NFATC3, NFKB2, NFKBIZ, NFYB, NHP2, NIBAN2, NICOL1, NINJ1, NIPBL, NISCH, NKRF, NLRP1, NMI, NMRK1, NOLC1, NOP14, NOP53, NOP58, NPC2, NPEPPS, NPIPB5, NPM1, NR1D1, NR1H2, NR4A1, NR4A3, NRARP, NRDC, NRP2, NSA2, NSFL1C, NSL1, NSMCE1, NSUN2, NTMT1, NTRK2, NUAK2, NUBP2, NUCB2, NUCLEOLIN, NUDT1, NUDT15, NUDT3, NUDT9, NUFIP2, NUMB, NUP107, NUP37, NUP62, NUTF2, NXT1, OAS1, OCIAD1, OCIAD2, OFD1, OGA, OGFRL1, OLFM2, OPTN, ORAI1, ORMDL3, OSBPL8, OST4, OSTC, OTUD1, OTULINL, OXA1L, P2RX7, P2RY13, P3H2, P4HB, PABPN1, PAG1, PAIP1, PAIP2, PAK1, PAK1IP1, PAK2, PARP14, PARP9, PAXBP1, PBRM1, PCBP2, PCF11, PCLAF, PCM1, PCMTD1, PCNA, PCYT1A, PDCD11, PDCL3, PDGFA, PDIA3, PDIA6, PDLIM2, PDLIM7, PDS5B, PDXDC1, PDZK1IP1, PEA15, PEBP1, PEF1, PELI1, PEX2, PFDN5, PFKP, PFN1, PGAM1, PGK1, PGRMC1, PHACTR1, PHB2, PHF20L1, PHF3, PHGDH, PHLDA1, PIBF1, PICALM, PIK3C2G, PIK3IP1, PIK3R1, PIM2, PIM3, PIN1, PINX1, PIP4P2, PITX2, PJA2, PKIB, PKM, PKN2, PLAAT3, PLAT, PLAU, PLAUR, PLBD1, PLEK, PLEK2, PLEKHA5, PLEKHB2, PLEKHF1, PLK2, PLP2, PLPP2, PLS3, PLSCR1, PLTP, PLXDC2, PLXNC1, PMAIP1, PMEL, PML, PNN, PNPLA8, PNPT1, PNRC1, PNRC2, POLK, POLR1D, POLR1G, POLR2E, POLR2I, POLR2J, POLR2J3, POLR2L, POMP, PPAT, PPDPF, PPIC, PPIP5K2, PPP1CB, PPP1CC, PPP1R14B, PPP1R14C, PPP1R15A, PPP1R15B, PPP2R2A, PPP2R5E, PPP4R3A, PPP4R3B, PPT1, PPTC7, PRDX1, PRDX3, PRIM1, PRKCB, PRKCSH, PRKD3, PRKDC, PRMT2, PRPF40A, PRPF8, PRR14, PRR14L, PRR7, PRRG2, PRXL2A, PSAP, PSMA4, PSMB4, PSMB5, PSMD9, PSME2, PSME3IP1, PTBP3, PTGDS, PTGES3, PTGS2, PTK2, PTMS, PTP4A1, PTPN11, PTPRC, PTPRE, PTRHD1, PTTG1IP, PUM3, PUS7L, PWWP2A, PYCARD, QKI, QPCT, QSER1, R3HDM2, RAB10, RAB11B, RAB11FIP1, RAB13, RAB1A, RAB1B, RAB3GAP1, RAB4A, RAB7A, RAB7B, RABAC1, RABGAP1L, RABGGTB, RAC1, RAC2, RACK1, RAD23B, RALA, RALB, RALGAPA1, RALY, RAMP1, RANBP2, RANBP6, RAP1A, RARG, RASGEF1B, RB1, RBM25, RBM28, RBM3, RBM5, RBM6, RCAN1, RCHY1, RCN1, RECQL, REL, RELB, RELCH, RERG, RETREG2, REV1, REV3L, RFX2, RGCC, RGS1, RGS10, RGS2, RHOB, RHOQ, RIF1, RIGI, RIN1, RIN2, RIOK2, RIOK3, RIOX2, RIPK2, RLF, RNASE6, RND3, RNF13, RNF130, RNF138, RNF149, RNF168, RNF20, RNF213, RNF24, ROMO1, RORA, RPL10, RPL10A, RPL11, RPL12, RPL13, RPL13A, RPL14, RPL15, RPL17, RPL18, RPL18A, RPL19, RPL21, RPL22, RPL23, RPL23A, RPL24, RPL26, RPL27, RPL27A, RPL28, RPL29, RPL3, RPL30, RPL31, RPL32, RPL34, RPL35, RPL35A, RPL36, RPL36A, RPL36AL, RPL37, RPL37A, RPL38, RPL39, RPL4, RPL41, RPL5, RPL6, RPL7, RPL7A, RPL8, RPL9, RPLP1, RPLP2, RPN2, RPS10, RPS11, RPS12, RPS13, RPS14, RPS15, RPS15A, RPS16, RPS17, RPS18, RPS19, RPS19BP1, RPS2, RPS20, RPS21, RPS23, RPS24, RPS25, RPS26, RPS27, RPS27A, RPS28, RPS29, RPS3, RPS3A, RPS4X, RPS4Y1, RPS5, RPS6, RPS6KB2, RPS7, RPS8, RPS9, RPSA, RRAGD, RRM1, RSRC2, RTKN, RTN3, RTN4, RUFY3, RUNX1, RUNX3, RWDD1, S100A10, S100A13, S100A14, S100A2, S100A4, S100A6, S100A7, S100A8, S100A9, S100B, SAA1, SAMD9, SAMD9L, SAMHD1, SAMSN1, SARAF, SAT1, SAT2, SAV1, SC5D, SCAF11, SCAMP1, SCAND1, SCARB2, SCFD1, SCML1, SCP2, SDC4, SDCBP, SDCCAG8, SDHD, SEC22C, SEC61G, SEL1L, SELENOM, SELENOW, SEMA3C, SENP6, SEPTIN1, SEPTIN11, SEPTIN7, SERBP1, SERF2, SERPINB1, SERPINB2, SERPINB3, SERPINB6, SERPINB9, SERTAD3, SESN3, SETD2, SETX, SF3A1, SF3B1, SF3B2, SF3B4, SFPQ, SFRP1, SFT2D1, SGK1, SGO2, SH2D3A, SH3BGRL, SH3BGRL3, SH3BP2, SH3BP5, SH3GLB1, SH3GLB2, SHTN1, SINHCAF, SKAP2, SKIC3, SKIL, SLA, SLC20A1, SLC25A1, SLC25A3, SLC25A5, SLC25A6, SLC27A3, SLC29A1, SLC2A4RG, SLC30A9, SLC38A2, SLC39A10, SLC40A1, SLC75A1, SLURP1, SMARCA1, SMARCA5, SMC1A, SMC2, SMC3, SMCHD1, SMG1, SMIM15, SMIM26, SMIM7, SMU1, SMURF2, SNAP23, SNRK, SNRNP70, SNRPB2, SNRPD2, SNTB2, SNX17, SNX2, SNX21, SNX3, SNX6, SOAT1, SOCS1, SOCS3, SOCS6, SOD2, SOD3, SORT1, SOS1, SOX4, SP100, SP3, SPAG16, SPAG9, SPARC, SPART, SPCS2, SPCS3, SPECC1, SPEN, SPINT2, SPPL3, SPRED1, SPRR1B, SPRR2E, SPTLC2, SPTSSA, SQSTM1, SREK1, SRGN, SRP9, SRPRA, SRSF10, SRSF4, SSB, SSBP2, SSBP3, SSPN, SSR1, SSR2, SSR3, SSR4, ST3GAL6, STAG1, STAT1, STAT3, STIM2, STIP1, STK3, STK38L, STMN1, STMN3, STX6, STX7, SULF2, SULT1E1, SUMF2, SUN2, SURF4, SVBP, SVIP, SWAP70, SYNCRIP, SYTL1, TAF11, TAF9, TAGLN2, TAOK1, TAP1, TARS1, TASOR, TBC1D15, TBC1D5, TBX3, TCEAL4, TCEAL9, TCF25, TCOF1, TCTN3, TENT5A, TENT5B, TET2, TEX264, TFCP2L1, TFG, TFPT, TGFB1, TGOLN2, THAP2, THBD, THG1L, THOC1, THOC2, THRAP3, TIAL1, TIAM1, TIMP1, TIMP3, TIPRL, TKT, TLE5, TM2D1, TMA16, TMA7, TMBIM4, TMBIM6, TMED1, TMED5, TMEM123, TMEM128, TMEM154, TMEM160, TMEM167B, TMEM258, TMEM259, TMEM45A, TMEM69, TMOD3, TMPO, TMSB10, TMSB4X, TNFAIP2, TNFRSF18, TNFRSF21, TNFSF10, TNIP2, TNIP3, TNKS2, TOMM7, TOP2A, TOP2B, TOR1AIP2, TP63, TPD52L1, TPGS1, TPI1, TPM3, TPM4, TPPP3, TPR, TPT1, TRA2B, TRAM1, TRAP1, TRAPPC2L, TRIB2, TRIM22, TRIM25, TRIM38, TRIM44, TRIM47, TRIP6, TRIR, TRMT10C, TRMT13, TRPS1, TSC22D2, TSC22D3, TSC22D4, TSHZ2, TSPAN14, TSPO, TSTD1, TTC17, TTC39C, TUBA1A, TUBA4A, TUBB, TUBB6, TUBG1, TUFM, TULP4, TUT4, TUT7, TWF1, TXN, TXNIP, TXNL4A, TXNRD1, TYMP, TYR, TYROBP, TYRP1, U2AF1, U2AF2, UBA3, UBA52, UBA6, UBAC2, UBB, UBC, UBE2W, UBE4A, UBL3, UBL4A, UBL5, UBN2, UBQLN1, UBR2, UBR5, UBXN4, UCP2, UFL1, UFM1, UPF2, UQCR11, UQCRB, UQCRH, URM1, UROS, USO1, USP1, USP10, USP15, USP33, USP48, USP53, USP7, USP9X, USPL1, UTP14A, UTP3, UTRN, UVRAG, VAMP2, VAMP3, VAV3, VBP1, VCL, VEGFA, VEPH1, VIM, VIRMA, VPS13C, VPS26A, VPS29, VPS35, VPS36, VPS41, VSIR, VSNL1, WAPL, WASHC4, WBP2, WDFY1, WDR1, WDR45B, WDR48, WDR59, WDR74, WLS, WNT10A, WRN, WSB1, XAF1, XPO1, XRCC5, XRCC6, XRN1, XRN2, YBX1, YIF1B, YIPF6, YWHAE, YWHAG, YWHAH, YWHAZ, ZBED1, ZBTB11, ZC3H12A, ZC3H14, ZEB2, ZFAND5, ZFAND6, ZFC3H1, ZFHX3, ZFYVE16, ZMYM2, ZMYM5, ZNF106, ZNF148, ZNF217, ZNF22, ZNF326, ZNF385A, ZNF451, ZNF503, ZNF518A, ZNF638, ZNF644, ZNHIT1, ZWINT, ZZZ3

Column: NIHMS1516330-supplement-7.xlsx-scalp_immune-Unnamed_0
Caption: epidermal subpopulations between anatomic sites, utilizing differential gene expression analysis (Figure 5; Experimental Procedures; **Tables S5**)
Genes (1101): A2ML1, ABI1, ABL2, ACAA1, ACAP2, ACBD5, ACTA2, ACTB, ACTG1, ACTN4, ACTR1A, ACTR2, ADAM10, ADI1, ADSS2, AFF4, AFTPH, AHNAK, AIF1, AKAP13, AKAP17A, AKIRIN1, AKIRIN2, ALCAM, ALDH1A1, ALDH2, ALOX5, AMD1, ANK3, ANKRD12, ANKRD17, ANKRD28, ANKRD44, ANP32B, ANXA5, ANXA6, AP2M1, AP3S1, APCDD1, APEX1, APLP2, APOE, ARF6, ARHGAP18, ARHGAP5, ARHGDIA, ARHGDIB, ARID4A, ARID4B, ARID5B, ARL4A, ARL5A, ARL5B, ARL6IP5, ARPC5, ARRDC3, ASAH1, ATF3, ATF7IP, ATG101, ATG2A, ATP1B1, ATP5F1E, ATP5ME, ATP5MF, ATP5MG, ATP5MJ, ATP5MK, ATP6V0A1, ATP6V1H, ATXN2, AVPI1, AZIN1, B2M, B3GNT2, B3GNT5, BACH1, BAG3, BAG6, BAIAP2, BAZ1A, BAZ2B, BBC3, BBLN, BBX, BCL10, BCL11B, BCL2A1, BHLHE40, BHLHE41, BIRC5, BIRC6, BLVRA, BMPR2, BNIP3, BRD2, BRD4, BRI3, BTG2, BTG3, BZW1, C12orf57, C1QA, C1QB, C1QC, C1orf21, C4orf46, C6orf62, CA2, CACYBP, CALM2, CALML3, CALML5, CAMK1D, CAMSAP2, CAPN2, CAPRIN1, CAPZA2, CARD16, CARD18, CARD19, CCDC167, CCDC186, CCDC50, CCDC88A, CCL17, CCL2, CCL20, CCL3, CCL3L3, CCL4, CCL4L2, CCN1, CCNA2, CCNB1, CCND2, CCNDBP1, CCNI, CCNL2, CCSAP, CCT8, CD14, CD1A, CD2, CD3D, CD52, CD53, CD55, CD69, CD74, CD82, CD83, CD86, CD9, CDCP1, CDK4, CDK6, CDKN1A, CDKN1B, CDV3, CEBPD, CELF2, CENPF, CENPH, CEP170, CEP350, CEP55, CFAP68, CFAP97, CFLAR, CHCHD1, CHD1, CHI3L1, CHMP1A, CHMP1B, CHURC1, CKLF, CKMT1B, CKS2, CLDN1, CLEC10A, CLEC2B, CLEC5A, CLEC7A, CLIC4, CLN8, CLSTN1, CMPK1, CMTM6, CNFN, CNIH4, CNOT2, COA6, COMMD6, COMT, COPS9, COPZ1, CORO1C, COX11, COX17, COX20, COX6B1, COX6C, COX7A2, COX7B, COX7C, COX8A, COXFA4L2, CPEB4, CPNE1, CREB5, CREG1, CREM, CRYBG3, CSDE1, CSF2RA, CSRP1, CST3, CST6, CST7, CSTA, CSTB, CTBP2, CTDSP2, CTNNA1, CTSA, CTSF, CTSS, CTTNBP2NL, CUX1, CXCL16, CXCL8, CYB561A3, CYBB, CYCS, CYTIP, DAPL1, DCK, DCN, DCP1A, DCP2, DCT, DDAH2, DDIT4, DDX3X, DDX3Y, DDX5, DEFB1, DEGS2, DHRS7, DHX36, DICER1, DIPK2A, DLG1, DMKN, DNAJA1, DNAJB11, DNAJB4, DNAJB6, DNAJB9, DNMT1, DNPH1, DONSON, DPH5, DPM3, DPYSL2, DSC2, DSE, DST, DUSP10, DUSP4, DUSP5, DYNC1H1, EDF1, EEF2, EEIG1, EIF1, EIF1AY, EIF2AK1, EIF3A, EIF4A1, EIF4A2, EIF4A3, EIF4G2, EIF5, ELL, ELL2, ELOA, ELOB, ELOVL1, EMC6, EMD, EML4, EMP1, ENO1, EPS8, ERBIN, ERC1, ERF, ERICH1, ERRFI1, ESF1, ETF1, ETFB, ETS1, ETS2, ETV3, ETV5, EVI2B, EVI5, EXOC3, EZR, FABP5, FABP7, FAM133B, FAM53C, FARP1, FAU, FBXO11, FBXO33, FBXW7, FCER1A, FCER1G, FCGR2A, FCGR2B, FCGRT, FDPS, FDX1, FEM1A, FEM1B, FER, FGD6, FGL2, FILIP1L, FKBP11, FKBP1A, FKBP4, FMN1, FOSB, FOSL2, FOXO3, FRMD4A, FRMD4B, FSCN1, FTH1, FTL, FXYD5, G3BP2, GABARAPL1, GABARAPL2, GADD45A, GADD45G, GAPDH, GAS2L1, GAS6, GATA3, GDI2, GFOD1, GFUS, GGT6, GJB6, GLA, GLIPR1, GLOD4, GLRX, GLS, GLUL, GMFG, GNA13, GNA15, GNAI2, GNAQ, GNB4, GNG11, GOLGA4, GOLGB1, GPBP1, GPBP1L1, GPN3, GPR183, GPX1, GRB2, GRN, GRPEL1, GSN, GSTK1, GSTM3, GTF2B, GTSE1, GUK1, GZMA, H1-0, H1-10, H1-4, H2AZ1, H2BC15, H3-3B, HAPSTR1, HBP1, HCAR2, HCST, HDGF, HDIP1, HECA, HERPUD1, HEXIM1, HIF1A, HLA-A, HLA-B, HLA-C, HLA-DMA, HLA-DMB, HLA-DPA1, HLA-DPB1, HLA-DQA2, HLA-DQB1, HLA-DRA, HLA-DRB1, HLA-DRB5, HLA-E, HLA-F, HMG20B, HMGB1, HNRNPA0, HNRNPDL, HNRNPF, HNRNPU, HOMER1, HPGD, HPGDS, HSD17B11, HSF2, HSP90AA1, HSP90AB1, HSPA8, HSPB1, HSPD1, HSPH1, IAH1, IDH2, IDS, IER2, IER3, IER5, IFI16, IFI27, IFI27L2, IFI30, IFI44L, IFIT2, IFITM1, IFITM3, IFNGR1, IGFBP7, IGFL2, IGSF6, IL13RA1, IL17RE, IL1B, IL2RG, IL32, IL7R, ING2, INPP4B, INSIG1, IQGAP1, IRF7, IRS2, ISG20, ISG20L2, ITM2A, ITPA, ITPR2, ITPRID2, ITSN2, JAML, JARID2, JMJD1C, JMJD6, JMY, JUND, KCNK6, KCTD20, KDM6B, KDSR, KHDC4, KIAA1191, KIDINS220, KIF3A, KLF11, KLF3, KLF4, KLF5, KLHL21, KLRB1, KMT2C, KPNA4, KRT1, KRT13, KRT16, KRT17, KRT2, KRT5, KRT6A, KRT6B, KRT79, KRTDAP, LAMTOR5, LAP3, LAPTM4A, LCP1, LDHA, LDHB, LGALS1, LGALS3, LGALS7, LGALS7B, LIMS1, LITAF, LLPH, LNPEP, LPAR6, LPCAT2, LPP, LRBA, LSM5, LST1, LTB, LUC7L, LUZP1, LY6D, LY86, LYRM4, MAB21L4, MACF1, MACROH2A1, MAD2L1, MAFF, MAFG, MALSU1, MALT1, MAP1LC3A, MAP1LC3B, MAP2K1, MAP2K3, MAP3K2, MAP3K8, MAPK1, MAPK14, MARCKS, MCL1, MEF2A, MEF2C, MEGF9, MFHAS1, MFSD2A, MGST1, MIA3, MID1IP1, MIDN, MIS18BP1, MKRN1, MLANA, MLXIP, MNDA, MOB3B, MOB4, MRPL11, MRPL18, MRPL32, MRPL33, MRPL51, MRPS18C, MRPS31, MS4A6A, MSC, MT-CO1, MT-CO2, MT-CO3, MT-CYB, MT-ND1, MT-ND4, MTHFD2, MTLN, MTSS1, MXD1, MXI1, MYADM, MYL12A, MYSM1, MZT2A, N4BP2L1, NAA50, NAB1, NABP1, NACA, NAP1L1, NASP, NBAS, NBEAL1, NBL1, NCKAP5, NCOA4, NCOR2, NDFIP2, NDRG2, NDUFA1, NDUFA2, NDUFA8, NDUFB2, NDUFB4, NDUFS5, NDUFV2, NECTIN2, NF1, NFAT5, NFE2L2, NFKBID, NFKBIZ, NIN, NIPA2, NIPBL, NIPSNAP3A, NMB, NMRK1, NOP10, NPC2, NPIPB5, NPM1, NR4A1, NR4A2, NR4A3, NRDC, NSD3, NSUN6, NTRK2, NUCLEOLIN, NUDT1, NUDT3, NUDT4, NUF2, NUFIP2, NUMB, NXF1, NXT1, OAZ1, OCIAD2, OFD1, OGFRL1, OLFM2, OPTN, ORC6, ORMDL2, ORMDL3, OS9, OSBPL8, OSER1, OST4, OSTM1, OTUD1, OTULINL, OXR1, P2RY13, P3H2, PABPC1, PACSIN2, PAFAH1B1, PAFAH1B2, PAIP1, PAK1, PAPOLA, PARP14, PCBP2, PCM1, PDIA3, PDZK1IP1, PELI1, PER1, PGAM1, PGK1, PGLS, PGP, PHACTR1, PHF13, PHF23, PHF3, PIK3IP1, PIM3, PJA2, PKIB, PLAUR, PLBD1, PLD3, PLEK, PLEKHB2, PLEKHJ1, PLP2, PLSCR1, PLXDC2, PLXNC1, PMAIP1, PMEL, PMEPA1, PMVK, PNPLA8, PNRC1, POLR2I, POLR2J3, POLR2L, POSTN, PPIA, PPM1A, PPM1D, PPP1R10, PPP2R5C, PPP2R5E, PPT1, PPTC7, PRDX1, PRDX2, PRKDC, PRPF8, PRXL2A, PSAP, PSENEN, PSMB3, PSMB4, PSME1, PTBP3, PTEN, PTMS, PTOV1, PTP4A1, PTP4A2, PTPN12, PTPRE, PTTG1IP, PXMP2, PYCARD, PYURF, QKI, R3HDM2, RAB10, RAB11FIP1, RAB1A, RAB21, RAB31, RAB5A, RAB5C, RAB6A, RABGGTB, RAC1, RAC2, RAD23B, RAMP1, RAN, RANBP2, RARRES2, RASD1, RASGEF1B, RB1, RBBP8, RBM23, RBM3, RBM6, RBP1, RBX1, RCC2, REL, RER1, REV3L, RGCC, RGS1, RGS10, RGS16, RHOB, RHOC, RIPK2, RLF, RNASE6, RNF11, RNF130, RNF138, RNF139, RNF168, RNF24, ROMO1, RORA, RPL11, RPL12, RPL14, RPL15, RPL17, RPL18, RPL19, RPL21, RPL22, RPL22L1, RPL23, RPL23A, RPL24, RPL26, RPL27, RPL27A, RPL28, RPL29, RPL3, RPL30, RPL31, RPL32, RPL34, RPL35, RPL35A, RPL36, RPL36A, RPL36AL, RPL37, RPL37A, RPL38, RPL39, RPL41, RPL6, RPL7A, RPL8, RPL9, RPLP1, RPLP2, RPS11, RPS12, RPS15, RPS15A, RPS16, RPS17, RPS2, RPS20, RPS21, RPS23, RPS24, RPS25, RPS26, RPS27, RPS27A, RPS28, RPS29, RPS3A, RPS4Y1, RPS7, RPS8, RPS9, RPSA, RRBP1, RSL1D1, RSL24D1, RSRP1, RTN3, RTN4, RUNX1, RUNX3, RYBP, S100A11, S100A13, S100A2, S100A4, S100A6, S100A7, S100A8, S100A9, SAA1, SAMD8, SAMHD1, SAMSN1, SAT1, SAT2, SBNO1, SCAF11, SCML1, SDCBP, SDE2, SEC22C, SEC61G, SELENBP1, SENP6, SEPTIN1, SEPTIN6, SERBP1, SERF2, SERPINB2, SERPINB4, SERPINF1, SERTAD1, SET, SETD2, SETX, SF3B1, SF3B6, SGK1, SGMS2, SH3BGRL, SH3BGRL3, SH3YL1, SHTN1, SIGIRR, SINHCAF, SIRAL2, SKAP2, SKIL, SLC1A5, SLC20A1, SLC25A25, SLC25A3, SLC25A33, SLC25A5, SLC25A6, SLC27A3, SLC31A2, SLC38A2, SLC3A2, SLC40A1, SLC71A1, SLC75A1, SLPI, SMAD2, SMAP2, SMARCA2, SMARCA5, SMC5, SMCHD1, SMIM14, SMIM26, SNAI2, SNCA, SNRPD2, SNRPE, SNRPF, SNX1, SNX3, SNX9, SOCS3, SOCS6, SOD2, SP3, SPAG9, SPEN, SPI1, SPINK5, SPRED1, SPRR1B, SPRR2A, SPRR2E, SRPRB, SRSF10, SRSF5, SRSF6, SRSF9, SSBP1, SSR2, SSR4, SSX2IP, ST14, STAP2, STAT1, STK17B, STK3, STK38L, STMN1, STMN3, STT3B, STX11, STX6, SUN2, SUPT5H, SURF4, SWAP70, SYT8, SYTL1, TBC1D10A, TBCA, TC2N, TCF25, TCOF1, TCTN3, TERF2IP, TET2, TGFB1, TGFBI, TGIF1, TIMM8B, TIPARP, TJP1, TLE3, TLE4, TLK2, TM4SF1, TMA7, TMBIM1, TMEM123, TMEM14C, TMEM219, TMEM230, TMEM248, TMEM259, TMEM45A, TMOD3, TMSB10, TNC, TNF, TNFAIP3, TNFRSF18, TNIP3, TNRC6B, TOB2, TOMM7, TOPORS, TOR1AIP2, TPR, TPRG1, TPT1, TRAP1, TRAPPC1, TRIB1, TRIM29, TRMT112, TRPM4, TSC22D1, TSC22D2, TSC22D3, TSHZ2, TSPAN13, TSPAN3, TSPO, TSTD1, TTC3, TUBA1B, TUBA4A, TUFT1, TUT7, TXNDC17, TXNIP, TXNRD1, TYMS, TYROBP, TYRP1, UBA52, UBE2E1, UBE2F, UBE2G1, UBE2H, UBE2W, UBL3, UBL5, UCP2, UQCR10, UQCR11, UQCRB, UQCRQ, USP15, USP38, USP48, USP53, USP9X, UVRAG, VCF1, VEGFA, VMA21, VMP1, VPS13C, WDR1, WDR47, WDR48, WEE1, WHAMM, WNT10A, WRN, WSB1, XAF1, YBX1, YBX3, YIF1B, YPEL5, YWHAG, YWHAH, YY1, ZBTB1, ZBTB11, ZBTB43, ZC3H12A, ZC3H12C, ZFAND5, ZFHX3, ZFP36, ZFP36L2, ZMYM5, ZNF106, ZNF165, ZNF217, ZNF331, ZNF394, ZNF503, ZNF580, ZNF644, ZNF90
